Paper: PMC11384551 (part 4 of 7)
Gene lists read by software from the paper's tables and supplementary files (Rummagene). Names were converted to human gene symbols, whatever the organism studied; row order is not kept.

Column: NIHMS2017679-supplement-17.xlsx-Epithelial_cells-Table_S5_Differentially_expressed_genes_between_fetal_and_postnatal_samples_in_epithelial_cells
Genes (1872): FEV, HEXB, LMTK3, TOM1L2, PIK3C2G, ZNF761, NACA2, CRIP1, GALNT14, SCIN, PVR, CDK7, PCSK7, NFIC, ZFYVE28, RRAGD, CARD16, SEMA3F, FAM20A, HOXA9, SCG2, B9D1, NOXO1, SCAMP5, GPR143, CCNG1, SLC13A1, BBOX1, PPID, TRIM63, TMC5, LRRC26, SULT1C2, TF, LTBR, GLYATL1, PROC, RAMP1, AKR1C2, GGH, CMTM8, CHRNA7, SPTBN5, ABO, AOC1, SSTR3, H2AC6, NME5, DGKD, ADH1B, ASGR1, AZGP1, NIN, GSTZ1, METTL27, PCSK9, ACSL6, RAB25, LYRM1, TMEM92, DPP7, DCPH1, SGSM1, STX19, SLC25A23, RGS11, RNLS, KISS1R, DENND1B, AHNAK, PSMB9, NR1D2, TLCD1, SVOPL, CEACAM20, ROBO1, RCC1, SMIM22, FYB1, KDM5D, FAM3B, PTGER4, CD24, TECPR1, ZZEF1, ZNF415, SLC36A1, ARHGDIG, NPDC1, AQP8, PPP1R14C, RNF208, SLC5A3, FDCSP, MYRFL, PRUNE2, SLC3A2, FUT7, MACROD1, PRSS57, PAK6, DPH6, PLA2G4F, OLFM4, TPP1, DNALI1, CFAP91, KLHDC9, MGAM, SST, EFNA4, VSIR, SLC26A11, C4BPB, FAS, LCMT1, BARX2, MYO1C, SLC39A8, GYG2, TRPA1, FUT3, VSNL1, STXBP5, ALDH3B1, HSBP1L1, LGALS9C, TRPM4, FAM3D, SMIM10L2B, TEF, NPM2, CD3D, SECTM1, XK, F12, ARHGEF19, GUSB, KAT2B, SLC51A, COMP, ADAT2, ANKRD18A, LRFN4, TMPRSS13, TNFRSF1B, PLA2G2A, CLDN1, HLA-A, BAG3, MLN, ADGRG4, KISS1, H2BC5, STAP2, SLCO2A1, SLC28A2, SLC10A5, ENPP2, CREB3L3, UBD, DUSP9, PLEKHG3, PCSK1N, ACMSD, CLCN5, TMCO4, ZC3H12D, SLPI, PLCXD3, SLC19A3, GGT6, MAPKAPK3, TUBAL3, CDKN2C, PSPH, DNAJC10, PHEX, HAS3, ACSL5, CHGA, NUDT9, SGK1, SLC51B, BTN3A3, FGFR3, UNC93A, ARHGAP32, WDR44, MIPEP, RUBCNL, ALB, SHH, SLC25A12, FGD5, PKD1L1, SULT2B1, MX2, PTPRD, LGALS4, RAB42, TSPO2, TRIM22, CENPS, ZNF626, ADA, CYP3A5, NR3C2, ZNF90, DHCR7, GSTM1, GALK1, PPP1R1B, SLC18A1, INPP5J, CBR3, THNSL1, GLDC, AGAP9, HLF, RIMS2, DISP2, VPS9D1, ZBTB7C, AK4, BPHL, SLC7A9, AK8, FBXO2, NPIPB4, TRAP1, APOA2, CYB561D1, CAPN13, SCTR, AFM, SLC25A48, CCDC9B, NIPSNAP1, YDJC, SLC22A23, RETNLB, TIMM8A, DUOX2, MAP3K21, GJB1, ETFRF1, FMO5, CLDN2, NIBAN2, EGF, ETV7, ERVMER34-1, NT5DC4, APOA4, ACOT13, APOBR, HECTD3, EARS2, SLC9A1, ALPK3, GZMA, F2, TPPP, SLC41A2, CYP2W1, FBXO44, CPEB3, DHRS13, SERPINA5, SFXN2, NGEF, PDZK1, ID2, SLC7A4, VSTM2B, SLC6A19, PLB1, UPK3A, CD44, SHBG, PI3, MUC4, VAMP5, PLA2G10, SLC7A2, SERPINA4, AHCYL2, FAM13A, LYN, OLFM3, GPX2, PFKFB4, FABP6, CEBPA, BEX5, EDEM1, CAMKMT, ATP6V1B2, TLR3, TSPAN6, KBTBD3, GOLT1A, SDC1, GJC2, MIX23, SALL4, S100P, TMPRSS15, EDN2, SCGN, CYP2C19, ZBTB4, GFI1B, SLC67A1, TAP2, BTBD16, SLC29A2, IL6R, DGKZ, XAF1, SLC7A1, SPINK4, GRAMD4, NKX6-3, ANKRD9, SPRY3, INF2, CKMT1B, MS4A8, CACNB2, GDA, MFSD6, ALOX12B, EPHA2, SMUG1, MAP7D2, NUDT7, OXTR, RINL, CD79A, FRAS1, FOXJ1, KRT15, GRAMD1C, CASP6, MUC2, EFCAB11, FOXA3, ACACB, CDK20, APOH, SPAG17, DENND1C, HTATIP2, ACP5, PSD4, DQX1, ARHGEF18, KNG1, TMEM144, GCNT1, TNFRSF11B, RENBP, HGD, CCDC24, HR, GCAT, DEFB131A, HOXA7, MGAT4A, CPN1, NIT2, PIWIL2, ST6GAL1, ZNF620, TCP11L1, PGAM2, ADAMTS15, CCNO, PPIF, HLA-DMB, TGFA, EMP1, PLEKHG1, LGR5, H2AC8, SYBU, CNST, GMNN, SGK2, ATOSB, PIGZ, SPAG16, GSR, ANXA13, ATP10B, ANO10, PER1, TINAGL1, NUDT21, HOPX, CFAP221, CHEK2, ALOX15B, FSTL4, TRAK1, DRC4, YBX2, SMIM1, KIAA1958, PIGR, FAM151A, DOK7, CHP1, CNDP1, KLHL32, KCNJ13, ANGPTL3, ABCB7, DOT1L, PFKFB2, EPN3, SLC27A4, EREG, AIG1, ASPHD1, P4HTM, TPD52L1, ADAMTSL5, SAMD9, EPPK1, CMBL, DENND11, CKS2, FAM47E, PCYOX1L, AKR7A3, TPSB2, TTC6, CCSER2, SEMA6D, TSACC, SLC27A6, CREG2, RILP, CLDN9, PRRG4, CFAP70, SLC22A3, NT5E, GNLY, DGKA, AIRE, PSORS1C1, CYP4F2, VSTM2L, ETNK2, POU5F1, CC2D1A, TRPM5, SMLR1, CLIP2, ZNF257, EDN3, DEGS2, EPDR1, CHAC1, HMGA1, AXDND1, CCDC198, AFG2B, TRIM36, KCNK5, CAMKV, CES3, GPT, PROM1, RIMS4, TNFSF13B, TRNP1, HSD17B14, PLCG2, DNAH14, MASP1, MT1A, FLVCR2, PLCB3, CDC42BPA, COL17A1, DHDH, RMC1, WARS2, TNS4, RHBDL1, SMIM5, DHRS9, HLA-DQB1, CIMAP1B, APOC1, CA11, KCNE3, EMP2, SYNE3, MB21D2, KCNK6, NR4A1, SLC16A5, SLC2A9, ID1, LARS2, CCDC187, BACE2, PNMT, SULT4A1, SLC38A5, TAB3, ASPA, COA7, TMEM97, NOL4, CYP2D6, TFRC, CHAD, CARD11, SIRT5, MSR1, TM4SF20, ABCA4, CIMAP3, FGG, PM20D2, LDLRAD4, TNNC2, TMEM150A, NAT8, AGA, ALDH1B1, RNF157, MUC1, SOWAHD, PLPP2, DUOXA2, BEND7, SLC4A7, SLC10A2, GARIN5A, ADGRD1, ACBD4, CASP1, MS4A10, HSD3B1, SCT, KLHL25, EPB41L4B, ENTPD2, HINT3, FOXA2, LCN15, HES2, SPANXN3, HLA-G, IGF2BP3, BCAM, F10, IGFBP2, HOXB9, SS18L2, UNC5D, MED25, SLC2A5, TECR, NUPR2, PBDC1, UGT1A10, DMKN, DNAJC5, PTRH2, HIP1R, GAS2, SLAIN1, KNDC1, IRF9, UBA7, GDPD1, SULT1A1, TMEM186, NR0B2, CA12, BMP3, PRSS36, RAB3B, SORBS2, F7, SLC44A3, DOP1B, NAALADL1, B3GNT6, UAP1L1, SPANXN2, CYP2C9, PPP1R13B, KRT14, GRINA, TM6SF2, BHLHE41, UGT2B15, THOP1, PPP1R36, ZNF765, UGT2B7, GALNT16, JAK2, NKX1-2, ZNF816, NTN4, TTC34, KIF12, PRKCH, CCHCR1, KCNQ1, GNS, TMEM69, AMDHD1, ITGA6, SLC16A10, ASCL2, NUP210, PAQR8, DEPDC4, CAPN3, RBKS, FAAH, SEZ6L2, CCL5, GDPD5, ISG20, GPAT3, SLC28A3, PTCD1, URAD, COL7A1, KLF13, COA4, SNX5, HMGCL, LPCAT4, IFI27, FRMD3, KLF6, SPATA17, TRIM21, TTC7A, ISCA2, RETSAT, TFF2, ADAM32, SUGCT, MGLL, DEFA5, NUP62CL, HAGHL, MEP1B, BHLHE40, PDE3A, ACOX1, ITPRIPL2, GSTO1, SCRN2, TMEM238L, CRYBA2, NR1D1, ZNF208, MUC6, RBM11, FLRT3, TMEM86B, NMNAT3, ATIC, HRH1, OMA1, GCNT3, L3MBTL4, ADD3, TAF1D, F13B, TMEM229A, GLA, SERPINB5, BIK, KCNC4, PEX7, INPP5K, PIGP, APOL3, HOGA1, HLA-DRB1, MUC12, CLDN15, CCDC88B, TM7SF2, KDM7A, TUBA4A, ACOT7, PFKP, TMEM171, MCAT, ZNF189, PON2, TRIM54, OAS2, MELTF, BCL2L15, RASSF10, ANGPTL4, DHRS2, RAB30, APOBEC3A, TIMCC, GDPD3, TRIM71, RIMBP2, STAT6, SLC25A34, PRSS2, IYD, ERAP2, ARHGEF37, GSDMB, NPIPB15, RNASE2, SLFN5, ZMAT1, ACTRT3, CD52, SPATA13, MT1M, FBXO27, PLOD2, CRYGD, RELB, JADE3, PLAGL2, USP44, ADH6, GTF2IRD1, ZBTB16, IRF7, FOXQ1, S100G, LGALS7B, AKR1C3, LTA4H, DACT2, HSD17B8, DCDC2, NBPF10, HLA-C, GNPDA1, HLA-DPA1, LYST, HEXA, IRF5, USP45, ISG15, CLEC16A, GP2, METAP1, KCNJ12, NDC1, LBX2, ABTB2, TMEM38B, SLC35G1, CDKN2A, LGALS2, CFI, TERT, THSD4, EXOC6B, ZNF837, PPARGC1B, FGB, VNN1, TSPAN1, ARID3A, CAMK2B, STARD4, IL32, LRRK1, ZNF676, RORC, ENGASE, LDHD, SPNS3, ABCC3, POR, MUCL3, MMP28, MT1E, REG1B, IFT172, PLAAT2, SULT1E1, EEF1AKMT4, PDZK1IP1, RNF152, ANG, SIDT1, FTCD, PPARGC1A, CCDC33, RAB3D, VPS13D, CEMIP2, SLC6A7, KCNJ3, HSF4, LPL, PLEC, DEPDC1B, CEACAM6, TSPO, FGF23, PET117, EHF, B4GALNT3, DNM2, ANKRD7, TTC36, THRB, PPP1R3B, KRT19, TSPAN13, ABCC8, CLRN1, NBEAL2, FRMD1, APOC2, CCDC169, TMIGD1, ANXA9, CPO, CEACAM19, MISP3, BIRC3, GABRB2, LCN2, VTN, RMND1, PWWP3B, CLDN19, CTSE, PGAP2, SPSB2, PHLPP2, TMEM252, SLC5A4, ADGRV1, MME, STEAP1, ADGRG1, DDIT4L, TBX10, RLN2, TMEM141, ASPDH, NOTUM, ATP6V1C2, CCL20, KEL, MYO5B, UPK1B, OGDHL, FAM241B, TRMT9B, WEE2, DGAT2, MICA, CCDC183, SLC12A8, ZYG11A, SYNE4, TMEM192, KCNQ3, GHRL, AOX1, DMAC2, WNK2, C6, B2M, EEPD1, SLC5A1, ERN2, EPAS1, PCNX3, ADK, CCL28, APOBEC2, NPC2, CNTFR, TRANK1, SLC8A1, HIC2, MSMB, KIF1C, BEND3, SYT8, CRTC1, MST1R, KIAA0319, BICDL2, SLC49A3, APOE, DBNDD1, XYLB, GATA5, MLKL, OARD1, AGR2, DDO, CIDEC, PTPRB, AKR1B10, USP2, TMEM8B, UGT2A3, TOX, MYO3A, TPSG1, ADRA2A, PLAAT4, PDZD7, FHIP1A, GABRE, AGT, EIF4E3, RNF224, MYO7A, NSMF, RTN4R, PEX26, VWA5B2, ADAM15, PRR18, IL15RA, TNNI3, LTB4R, TPST2, IGSF1, ARHGEF11, ADRB1, CLU, NLRP6, SLC37A2, WDR77, TCAIM, MICALL2, TCIRG1, HOXA10, IGF2BP1, HTR1D, FUOM, PPFIA3, REEP1, AKR1D1, RBP4, FGF19, P2RX1, AMHR2, AGXT2, GBA2, SAMD13, PRDM1, BMAL1, PRKCB, ABHD2, TMEM163, CHN2, MAP3K5, BCL3, SSUH2, CTSS, PDE9A, TP53INP2, PRSS12, ATP1A1, OBSCN, TMEM177, CARD6, KRT80, MORN3, ANKDD1B, EFHC2, CYP4F3, GMIP, GGCT, SGPP2, FGL2, PLEKHS1, EMID1, DGAT1, SRY, SHROOM3, PLA1A, WDR49, EXOC3L1, BBS12, ATF7IP2, REG1A, GAK, THPO, ISX, PUDP, MICB, PAH, MATN2, NEUROD1, IFI6, DCUN1D3, ENPEP, MX1, AMDHD2, SEMA5A, SLC5A2, HABP2, BEX2, KCNN4, SERPIND1, VWCE, MYO1A, NFIX, FAM86B1, SORL1, HLA-DRA, IFI44, LGALS7, MAPK15, MFSD2A, KCNJ2, MOCOS, CD36, CFB, DAGLA, CCDC34, DGCR6, TLCD2, FAH, HRCT1, PHGDH, PARS2, LGALS9, ATP2C2, PCDH1, CIB2, ASIC2, KRT72, ASPG, UGT3A2, P2RY6, QSOX1, TM4SF5, MAP3K14, MGAT5, SAPCD2, GLOD4, PLA2G4A, TAP1, LYSET, ADCY9, LRP4, FKBP11, ENC1, GALNT10, ACVR1C, APOL1, BAMBI, TAF9, MAFK, SLC22A4, SLC30A4, NEURL1B, ABCG8, SPACA3, SEC14L2, H2AC25, MOGAT2, GLB1L, EEIG1, GPD1L, RPGR, TNFRSF10A, FGF9, SCAND3, KLF4, SFTA2, UGT1A8, FOSB, ART4, PROSER2, CEL, SEMA3G, IL17RB, ATP1B1, MPZL2, SIPA1L2, ADAT3, PPP1R1A, CDKL1, OASL, FAM184A, ZFP62, SLC17A8, KCNJ16, KCNK1, PTPRH, PLAUR, NRBP2, ZNF581, APOBEC1, TRAPPC6A, FGFR4, S100A6, FIBCD1, CNFN, DIO1, TLE2, FBXO6, PCBD1, CPNE2, PTPRU, TTC12, ZNRF2, OCLN, CYP3A4, PER3, FABP2, MVP, WEE1, SLC25A38, PTPN21, RASSF4, UGT2B17, ZFYVE26, PHLDA2, PPIL6, RALYL, MUC20, SLC2A8, SULT2A1, SERPINF2, ARHGAP44, SLC26A3, GAS2L1, HLA-F, SERPINA1, NCKAP5, ITLN2, RHBG, SCARB1, RIIAD1, MGAT3, SLC4A4, CES2, HSPA4L, CAPN5, TMEM254, NBL1, NOL3, RNF125, MLPH, ACE, POMC, EPHX4, TRIM24, GFOD2, THEM6, SYTL4, FAM131C, SETD7, BCL9L, ANXA10, SACK1E, ABCG2, SLC52A3, PNMA6A, FGFBP1, ANTXR2, LIPT2, GAB2, FBXO32, SLC1A5, CHP2, WSCD1, HTR4, RIPK3, GLS2, MAOA, TPK1, MYO15B, SREBF1, RIBC1, MST1, ZNF814, ACKR4, MCOLN3, ZG16, UPRT, MRAP2, IL1RN, SLC37A1, HOXB8, DLX4, PTK6, SCPEP1, CYP4F12, FNIP2, GALE, CHST9, CLTRN, ADHFE1, C1QTNF1, PEX14, PARP10, ANKRD44, ACHE, NLRC5, OTOP3, EHBP1L1, ZBP1, LIPH, MYO18A, NEU1, RHOBTB2, STARD10, ERICH5, CELF4, MED12L, CCDC175, KLHL34, ZFP42, TPSAB1, BNIP3, PCK1, GAMT, FKBP1B, SURF6, TRPV6, GSTO2, SLC1A1, PAK4, MTHFR, ADCY2, CERS4, FAABTP, SFRP2, ECHDC3, PUSL1, SLC2A1, LGALS9B, ZNF813, EDN1, VSIG10, CCDC51, NPAS2, QPCT, FANK1, RUNDC3B, ACSM3, ARL2, SLC22A31, LGMN, ACRBP, FREM2, JUND, SLC23A1, ARSL, RASL11A, SPTLC3, NSUN7, RFX6, GATB, ABCG5, CX3CL1, SAMD9L, FOXA1, PITPNM1, CA7, RAB38, LCT, HAPLN4, IHH, MAST2, C2CD4B, SIK1, AKAP19, CDX2, CDHR1, COMT, CCDC141, MFSD6L, LIPC, CARD10, ODAM, TFEB, CNN3, MGAT4B, HNF1A, CR2, TESMIN, SRD5A1, NRCAM, MAMDC4, TACSTD2, SCARF1, ABCD4, HSD11B2, CHST5, SLC13A5, LAPTM4B, GAD2, HAPLN2, PLA2G12B, APOM, DDIT3, BCO1, DRC11, IGFALS, AFP, CKMT1A, CPNE6, PNCK, PACSIN3, NOS2, EPHA10, SLC25A37, GC, HAL, ALDOB, CFH, PAQR5, DEFB1, TMEM236, TPH1, SNX8, RGL3, MYO1D, REG3G, EXD3, PARP3, TRUB2, P2RX4, TCIM, MT1G, ARHGAP18, MYEOV, CTNS, KLKB1, AHCY, CDK11A, CAPN8, RNF103, CBR1, TTN, SIRT7, FBF1, IQGAP2, FN3K, OXT, JDP2, MPV17L, SEL1L3, ADH4, RARRES1, VDR, PSAPL1, PGAP4, CLDN6, IGFBP4, B3GALT5, NDOR1, TP53I3, ATP13A4, OGG1, REC8, OR2AT4, RDM1, CD74, PARM1, AIFM2, TMPRSS3, E2F5, DKK4, SERPINA10, MYH4, PIPOX, MT2A, REG3A, CLPS, ARHGAP8, ZDHHC11B, CELSR1, PDIA2, RAB29, AVP, EVA1C, SOS2, MTHFS, NFIB, SCNN1A, KRT12, PLAAT3, FBXO31, TRIM31, EFCAB5, OLA1, BMP2K, STYK1, MICAL2, DEPTOR, FOLR1, ZNF160, SLC52A1, CPA2, ALPI, USP43, GLOD5, DBP, NFIL3, NBPF14, HBEGF, KLHL13, FAM169A, AMBP, MFAP5, NEU4, PSMG1, OTOP2, FRY, IER3, NT5C3A, ECH1, ACSS2, PSMB8, SPRYD4, TBC1D8, SLC1A3, ZNF488, ZNF485, HPN, FANCF, CA8, SLCO4C1, FKBP5, PLXNA2, RIDA, SPIB, PARP12, STEAP3, GRB14, LRRC31, SLC17A9, SYTL2, SYTL1, TCN2, HPDL, PRKG1, S100A9, TMEM54, CCKBR, PWWP2B, TRIM3, RAPGEFL1, KHDRBS2, EMB, ERP27, PRKAA2, TMEM191C, MAFB, NQO1, PTGR1, HSD3B2, PLPPR1, PPP1R12C, TFCP2L1, ESRRA, SULT1A2, BCAR3, ARPC1B, NEURL2, FHIT, CPXM2, ENTPD8, CCDC17, LYPD8, HOXB5, GOLGA8A, GUCA2A, SUMF2, WDR12, UGT8, HOXB7, GPC4, EFHD2, DAPK2, CYB5A, SLC46A1, ARSJ, MCTP2, IQCN, GIMD1, NEK10, FTCDNL1, MYOM3, GRAMD1B, CTNND2, CEACAM5, SLC5A11, ANXA3, MYL5, PAX4, CXCR3, IGSF9, CYP2J2, OSBPL7, TYMP, POU2AF3, GPRC5B, CYBRD1, PDP1, MZB1, NADK2, KCP, HLA-DRB5, TMEM198, SYNPO, C5, GABBR2, PGM3, IFIT2, PPP1R1C, FABP3, DNAJA4, PLXNB2, BAK1, GUCA2B, UGCG, GADD45B, TMEM60, CEP170B, HOMEZ, NKX2-2, SLC28A1, FBP1, CPVL, GUCY2D, GNA11, SAA1, KLHDC7A, ZNF525, CHST13, IMMP2L, CA9, ABCA10, SMPD3, PAQR3, PROM2, ENPP7, KRT222, MPND, CYP2C18, APOA1, FAM162B, ENPP5, CTSV, CDHR5, ASGR2, CRYBG2, PLS1, EPB41L3, TNFRSF11A, BCAT2, RNF213, PPM1H, NCOR2, GFOD1, CDH12, IMP3, OTOF, SLC6A4, DGKQ, CTXND1, SPPL2A, PRDM5, HLA-DMA, EPHA8, OSGIN1, KCTD16, C3orf85, ATL3, KDF1, ZDHHC23, MUC17, HELZ2, SOAT2, SERPINA6, RGN, TMPRSS6, DOC2A, ABLIM2, HOXA1, SLC23A3, CIITA, NR1H4, CASZ1, PNMA3, MSMO1, PPIC, P2RY2, PRADC1, ZNF444, CDKN2B, MYBPHL, SGPP1, FHL2, SATB2, DGKE, FBXO16, DEFA6, TREH, OSBP2, LRRC66, REPS2, DSG3, PPP1R14D, AFG1L, ZNFX1, GPA33, KLRB1, LYZ, BRINP3, ARAP2, FREM1, NFATC2, SLC9A2, CNTNAP2, FUCA2, HSPD1, ABCG1, LSMEM1, PRAP1, CTSA, UGT1A1, HLA-B, FGA, SLC17A5, SLC25A33, SCML4, GUCY1A2, ABCB1, ANPEP, TLL1, TMT1A, SIGLEC11, LRRIQ3, WIPF3, UMPS, SH3YL1, TRAM2, GLMP, HOXA6, CPT1A, CPS1, EDA, S100A4, CASP7, LFNG, CCDC154, CDR2L, ITGA3, GNG4, CELF3, KDELR3, ABCD1, SHROOM2, SLC44A5, B3GALT4, COX6A2, NOTCH1, LRRC3, TMEM200A, B4GALNT2, STK17B, METRN, HOXB3, GCHFR, TIGD4, SLC30A2, DPF3, CCNJL, CLIC6, PGC, CAPN12, PDE6B, KLF9, CREG1, FOXP4, TPRN, PISD, ADGRF1, OVOL2, ETS2, KIF19, KLHL14, NXF3, SLC35C1, CTSB, SINHCAF, ZBTB7B, OPLAH, FMN1, CYP4A11, UGT3A1, ADTRP, ETV4, MSLN, SLC5A6, LTK, GPR157, SPNS2, NR4A2, NMB, MIGA2, ARHGEF26, NHLRC1, PITX2, ADIRF, TRIM47, CDHR2, LRRC61, MGP, ALG3, KAZALD1, DSCAML1, GABRP, SPTSSB, TMEM52, MAGIX, ASB9, GPR39, QPRT, PMP22, FUT6, TTR, JCHAIN, HLA-DPB1, PAK5, G6PC1, NEU3, P2RX2, SLC13A2, SLN, NEBL, THOC6, DRC2, LCN12, STAMBPL1, IFI44L, G0S2, GABRA2, CYP4F11, PNPLA6, TMEM120A, GDF15, AGMAT, PDE5A, PPP1R9A, PTPRR, AMOT, HOXB6, ACVRL1, GCA, HPGD, TRAF3IP2, CRACR2A, IFIT1, AQP1, PLA2G1B, USP35, POFUT1, CYP19A1, PLA2G12A, CFAP43, EIF5A2, GATA4, SFXN4, GJB2, ARL14, ZNF69, ZNF33B, TBC1D2, GATA6, NUDT19, AVPI1, SPATA18, ALG1, CDC42BPG, CD40, RIOK3, LRP2, GGT7, GGT1, KCNIP2, DAB2, F11, CILK1, SLC26A2, PINK1, TSPAN7, CXXC5, AKAP7, SDCBP2, KHK, SEMA3C, PHGR1, MUC3A, FAM177B, SLCO4A1, TGM2, LRRN1, MAP3K3, QDPR, HS3ST1, FXYD2, FAM181B, PTPN22, CYSRT1, CD55, PIGH, ASAH1, VRTN, ZNF764, SPATA24, ZBTB7A, RFLNA, KRT20, CPLANE2, SLC34A2, AMACR, GALNT6, CDA, SORD, TFEC, LPCAT2, CTSZ, SFN, CKB, SLC43A1, GCLM, MNMIP1, PDK4, MYO7B, ALDH1L1, FNDC10, SEC16B, ITGB4, ERLN, SLC1A7, CHST6, C2CD2L, RRAD, GFRA3

Column: NIHMS2017679-supplement-17.xlsx-Mesenchymal-Table_S5_Differentially_expressed_genes_between_fetal_and_postnatal_samples_in_mesenchymal_cells
Genes (902): LNP1, IDO1, KIF26B, GPX8, EPDR1, MEDAG, SHISA2, CNTN1, BEND5, S100A4, CAB39L, PLPP3, SLC66A3, STEAP4, PSD, ST6GALNAC3, A2M, EDIL3, BEND4, CHRM2, FGD1, OGN, CBLN2, MT1A, S100A13, PRSS35, IFI27, TUB, CPNE8, VEGFD, MEGF6, PNMA8A, EBF1, LAMA2, HOXC4, WNT4, CPXM1, EFNA5, ALDH1A2, CCL21, EMP1, KHDC1, TEAD3, CRIP2, SH3GL3, TMOD1, OLFML2A, FLT3LG, AHNAK, EFCC1, LY6H, CPVL, CXCL3, AEBP1, PTGER2, DBN1, HSD11B1, EPHA3, CPAMD8, LVRN, CXCL1, COL8A1, PREX2, TLR5, GSN, PLA2G2A, NKX3-2, ZBTB16, IL1RAPL1, COL18A1, BHMT2, SMO, CDH8, NNAT, PTH1R, MAB21L2, ABCA9, MYOCD, EEA1, HIVEP3, LRP4, HTR2B, RNF150, ANGPTL4, EPHB3, FRY, NME4, NRK, TENM4, NUPR1, NTRK2, GJA4, ADAMTS4, AK5, COL9A1, CCDC8, ADAMTSL4, MFAP2, DRAM1, AGTR1, ADAMTS15, FBN2, EGFR, ZFP37, FXYD1, CRYAB, TBX2, C1S, CBR3, PCDHB10, HOXC9, HOXA4, ISL2, NSG1, P3H4, PLAU, FOXP2, TCEAL7, DIO2, OMD, ECM1, ZC2HC1A, PLAC9, IL33, RAMP2, SH3PXD2B, SLFN11, RYR2, AOC3, GCK, PTK7, SCN7A, PLD3, CCN5, DES, PDK4, SORBS2, CTSF, HIF3A, DOCK4, STC2, HOXB2, ITM2C, HOXA5, SGCA, ANGPTL1, IFITM1, TMEM176B, MYL3, NDST3, SASH1, IFI44L, ADGRB3, ABCA1, TMSB15B, TMEM98, ACSL4, ADCY3, IL1R1, SERPINF1, MAMSTR, FIGN, CCBE1, MEST, PRNP, CYYR1, SOX4, ANG, GPNMB, IL6ST, HHIP, TK1, CX3CL1, LMO3, HAS2, FBN3, TENM3, GPR176, NOL3, CCL19, CNIH3, FLRT2, FGF10, FKBP7, CYTL1, SFRP4, CTF1, KCNE5, HECTD2, CLDN11, KCNH2, ST3GAL3, PDLIM3, GRIP2, RASL11A, ROR2, ZNF618, C1QTNF1, NAP1L3, DCHS1, ARMC9, DIO3, APOE, ETV1, DACH2, GPRASP2, CP, RBFOX2, TNNI1, LRRN4CL, LEPR, HTD2, GPR20, SNAI2, SLC7A2, RASL12, IL15RA, LIMCH1, RRAS, DACT3, RNF180, IL7, SEMA3E, PXDN, COL1A1, ENPP2, HSPB6, KLF15, SBSPON, ADAMDEC1, ASB3, COX7A1, NPR3, LOXL2, SNED1, SLIT3, TRAM1L1, SGCG, PCDH18, SLPI, ABI3BP, PROM1, PEG10, LDOC1, MFAP5, ITGA11, RUNX1, SOD2, PLXDC1, TIMP3, APELA, PPFIA2, SPOCK1, GDNF, TMEM47, TACC1, FST, SEMA5B, PLEKHG4B, ADH1B, DCAKD, KRT24, PLOD1, MEOX2, ADRB3, GALNT16, NAALAD2, FHL3, ACVRL1, SRSF12, TSHZ2, NEGR1, AMPH, EDN3, GALNT15, NTN4, AKR1C1, RGL3, FBLN2, COL6A5, KCNIP4, MYO3B, PIAS3, HOXC5, KCNIP1, GAS7, KCNMB2, SLC9B2, EDNRB, TSHZ3, MAMDC2, ASPA, AGT, P2RY1, VGLL3, GRK5, ACACB, ITGB3, CRISPLD1, PTGER1, EPAS1, CYB5R2, RSPO2, SPIN2A, TMEM150C, PRICKLE1, CCDC88A, CPM, STMN2, LDB2, FXYD6, PLBD2, ALDH1A3, TRPA1, PDE11A, FHL5, TMEM100, PIEZO2, PRDM6, SCML2, HAS1, GPX3, DLK1, CD14, ARHGAP29, RARRES2, SERTAD4, OMG, COL5A2, MEIS2, HOXB6, HOXA9, ADGRD1, NRIP2, CDH3, NR4A3, THBS3, CST3, BDKRB2, DPYSL3, HSPA2, TIMP2, CFH, PBX3, FIBIN, LCA5, CSF1, C2CD2, SYTL4, PHLDB1, LMO4, ARHGAP28, SNTB1, CLSTN2, MSC, ANGPTL6, GPR173, CCDC68, HOXA3, PCDH9, COX4I2, CFD, MAP3K6, MDK, ITIH5, TMEM255A, PPP1R3C, MEIS3, NPDC1, PTN, PIP4P2, MAGI2, ABCA6, LLGL1, PDE10A, SCN2B, RNF122, RGS11, P3H2, MUSK, APCDD1, INKA1, NUDT11, CDH7, FKBP10, TAC3, COL15A1, CBX1, FAXC, CNTLN, ZBTB20, SOD3, THBS1, CD59, LRRC7, SORBS3, CCN1, CHST14, TNFAIP2, CFB, IL6, COL23A1, H4C6, PLN, CCDC28B, PCBP3, SLC29A1, ARSI, MMP19, NNMT, LRRC3B, ZBED8, DACT1, SPRY2, ANKRD50, ITGA7, NOG, COL21A1, EDNRA, HOXD8, CLEC3B, BMP2, RIOX2, ZNF385A, KCTD15, LRRC4B, CYP2U1, APOD, ELFN1, ZNF385D, PDLIM1, FBXL22, HAPLN1, MYC, POGLUT2, PLEKHA4, ELANE, HERC5, HOXB4, IGLON5, SERPINE1, NCKAP5, SLC7A3, MTUS2, KCNJ8, MEIS1, NT5C3B, NRM, CRYBG3, COL11A1, CD302, DEPP1, ABLIM3, SLITRK6, DPPA4, GPBAR1, ENOX1, CLIP4, CDH13, ST6GALNAC5, NPC2, CCL2, HSPA12A, VCAN, TUBA1A, CD34, TFPI2, GNB4, CLIC2, NUDT4, TMEM35A, IFI6, COL12A1, IGFBP7, CLEC14A, ARHGAP20, CTHRC1, TSLP, FOSL1, NLRP1, SLCO3A1, CYP1B1, SCUBE3, PCSK6, PROS1, WASF1, TNNT1, ANK2, CLU, SELENOM, PDE7B, THBD, GPX7, FILIP1L, PLXDC2, SARDH, CYS1, CYP4B1, SAMD14, SAMHD1, INMT, CHST7, CEBPD, PPP1R1B, YBX3, C2, ADAMTS12, S100A3, FABP4, CRABP2, HPSE2, NLGN4X, LTBP2, ADAMTS6, C1R, TANC2, FZD2, CYP27C1, CHRDL1, RBP5, CHL1, SDK2, EXTL2, ATP8A2, ZNF433, RGMA, TCIM, PHF14, CNN2, PPFIA3, TNC, TMTC2, NBPF10, ADAMTSL1, TGFBR2, OSMR, SLC19A2, GGT5, SHISA3, SPX, TRO, KLHL29, ADM, ANO1, VSIG10L, SHC3, FZD8, LRRTM1, B3GLCT, CYBRD1, THSD4, DRP2, PYCR1, MGP, FHOD3, L1TD1, CADM3, PABPC4L, FGF2, PI16, PRELP, SP5, NEURL1B, BCO2, DUSP10, LMOD1, NPR1, NFASC, ATRNL1, ABCA10, TRIM47, PTGDS, WNK3, PID1, TM4SF1, TCEA2, ADGRG2, GUCY1A1, AHNAK2, CNTNAP3B, PFN2, CES1, TUSC3, GREM1, TEAD2, PGR, KCNAB3, SERPINA3, TTC3, CTNNA3, MLLT11, ITGBL1, GRIK1, IL17B, PSMC3IP, PPL, NBL1, PLSCR3, FABP3, SCRG1, TPPP3, NPPC, EMILIN2, MAGED1, AOX1, CACNA1G, PYROXD2, F2RL2, NDRG2, SGCD, IL34, HOXB8, SETD7, MSANTD1, FNDC5, TMEM45A, TMEM176A, C7, NCAM1, HPF1, KRT222, TMSB15A, CABCOCO1, CILP, DKKL1, GPC4, ZBTB4, CDCA7L, FNDC4, MMP3, ZBTB47, MEX3B, DCLK2, TRPM4, RCN2, KRT13, CDH11, BEX3, CIMAP1B, PTGFR, HLF, A4GALT, CYP7B1, EGFL6, RELL1, COLGALT2, EFCAB7, ITGB5, FOXF1, NFIC, GLIS3, KITLG, KCNN3, CLCF1, WNT2B, GPR37, MDFI, CCDC74A, ZFHX4, CEBPB, B4GALNT4, DIAPH2, OLFML3, SMAD9, EPHA7, KCNK3, MYH10, QSOX1, CCL13, PLAT, ARMH4, SEMA3F, GFPT2, PIANP, P3H1, SIPA1L2, PTGIS, HOXB3, SLIT2, GAS1, G0S2, ABCA8, GDF6, KLF9, IFT52, EMILIN3, IL11RA, RTL5, CXCL6, ZFPM2, ANXA1, HSPB8, STEAP2, PLBD1, EFHD1, IGSF10, LGALS3BP, EFNB1, HLX, TULP1, PRSS23, PAM, MLF1, TCEAL5, OSR1, CDK2AP1, PCOLCE2, ACTC1, UBE2E3, SH3RF3, B3GALNT1, BDNF, VASH2, NKD1, PLTP, CALU, CPZ, GABRG3, SOSTDC1, NELL1, LOXL4, CRISPLD2, BHLHE22, H1-0, PER1, SCPEP1, GBP2, HOXA2, MNS1, PRL, HEXB, NID2, MYOZ3, PROCR, DBNDD2, ALKAL2, PAPPA, MTCL1, MAP3K7CL, RAB27B, ACTG2, SERPING1, LONRF2, ZNF503, RCAN2, SLC16A14, EPHX1, SFRP2, DPF1, DNAJC12, COL6A6, GLUL, PCDH8, TIPE3, SNCAIP, GDF10, ACKR3, SULF1, TET1, CXCL14, CREB3L1, SH3BP5, FDCSP, EFNB3, ENPP6, SDK1, CROCC, COL27A1, KCNAB1, TEKT3, LDB3, EPHA4, SEMA3A, PEG3, ROBO2, GPC3, H1-1, DKK3, COL4A5, CXCL2, TMEM9, RRAD, PDLIM7, SSC5D, VAMP5, GSTM1, RGS16, GALNT9, TMEM26, RIMS1, KCP, SERPINH1, ZFAND5, GFRA2, RHOB, PRRX1, NAV3, WNT10B, PTGER3, SCARA5, LRRC17, HSPG2, PDZRN4, CGNL1, COL4A6, RBP1, PARD6G, GLI2, PJA1, HMCN2, LRRK2, TMTC1, ZNF804A, PDE1A, LRRC4C, C3, TIMP4, USP9Y, C1RL, XXYLT1, MAN1C1, TSPYL5, HSPA12B, OLFML2B, HS3ST3B1, ADAMTS19, TRIM45, P2RX1, SCN1B, GSTM2, IGF1, ST6GAL2, RNASE4, NUDT10, DYNC1I1, NREP, PRAF2, STEAP1, ADAMTS8, FREM1, CDON, ECM2, SEMA3C, WIF1, KANK4, DOK6, ADAMTSL2, RERGL, VWC2, CCL11, TNS1, DST, ARSJ, CNTFR, MCOLN3, RGS2, CTSK, TNFSF11, VIT, CA3, SCUBE1, SCT, CCN4, IGFBP6, SLC16A9, PODN, DCLK1, TSPAN5, FILIP1, CCPG1, BAG2, ZHX3, PARM1, TNXB, CHRD, APOL1, COL13A1, ADAMTS7, POLR2J3, ZNF428, P2RX2, TERF1, CREG1, WBP1, MAGED2, PTGDR2, NPW, MYOC, ZNF442, RASL11B, PLA2G4C, PRIMA1, COL5A1, GUCY1B1, MAFB, IGDCC3, KCNS3, ANOS1, LPAR4, RCN1, CASQ2, CCL8

Column: NIHMS2017679-supplement-17.xlsx-Neural_cells-Table_S5_Differentially_expressed_genes_between_fetal_and_postnatal_samples_in_neural_cells
Genes (574): FADS3, NTM, RARA, MYO5A, FSTL1, MSI1, NELL2, S100A10, C1S, NUDT11, RBMS3, LTBP4, PHOX2B, XPR1, STMN1, KCNMB4, STMN3, TCEAL7, MPZ, SOCS3, NRXN3, RUNDC3A, KLHL13, ZNF428, PLAAT3, GFRA1, CADM2, PCSK2, LRRC61, SEMA3C, BEX1, ZFP90, UBE2S, CRABP2, RCOR2, KLF9, SCN3B, RASSF4, CFAP20, H1-0, PGM2L1, EPB41L2, LAMP5, CRABP1, FBLN5, APBB1, CCL2, TPD52L1, TUBB3, FGD4, SYT10, IGFBP6, SOX11, CCDC112, LRRN3, NRSN1, BICD1, JAZF1, KLC1, ARHGAP24, WDR54, MVB12B, CD59, KIF3A, TIMP1, SRSF8, JARID2, SYNM, PCLO, DPYSL4, CACNA2D1, NCOA7, CBX5, STXBP6, RARRES2, SC5D, CST3, PEG3, MEX3A, GABRB3, MAP6, TMSB15A, HOXB3, RASD1, CMTM7, OLFML3, BCL7A, TOX, PHLDB1, ARHGAP26, FGL2, GRK3, ITPR1, ART3, PNMA1, TIMP3, ABCA1, MAP3K1, DKK3, ARVCF, EEF1A2, MAPK8IP2, NPTX2, CHL1, PRCP, TM7SF2, CADM3, REEP2, HTRA1, TM4SF4, TBX3, DOCK5, MACROH2A2, CPNE8, FGF13, FIBIN, SPARCL1, GDAP1L1, DUSP26, SCG2, PRAF2, CCDC9B, COL1A1, NNMT, CHRNA3, ETV1, PCDH9, GATM, ASCL1, S100A6, XKR4, NKAIN4, RGS16, SBSPON, RAB3C, PGAP4, COL15A1, BNC2, KLHL7, SCN7A, TRIB2, PRR7, HSPG2, CD200, PKIA, EML5, TSPYL4, MAB21L1, SERPING1, SEZ6L2, CAB39L, MMD, FAM241B, SERP2, TFDP2, PODXL2, SCHIP1, TUBB2A, SPOCK3, PPP1R1A, SYPL1, ATP6V1G2, ALDH1A1, ENDOD1, MMP17, PLS3, PRPH, CLASP2, GAL, ACAP3, FBXO7, IL6ST, IGFBP7, SRGAP3, EMP3, ARL2, SEMA3B, RUFY3, FBXW7, SLC22A17, SRRM3, LAMP2, OLFML2A, MRGPRF, ID4, SELENOP, VAT1, CCN2, TSN, GPM6B, RCAN1, MEX3B, DLG2, HOXC4, EDNRB, CDKN2D, PCP4, PLEKHA5, APCDD1, NAP1L3, SNTB1, IGFBP2, AGPAT4, TCIM, COL9A2, PTGR3, NNAT, SORBS1, PLPP1, CLIC4, MARCKSL1, PHLDA3, SBK1, CD24, RGS3, SELENOM, PAPPA, TAGLN3, C1R, RIC3, SEMA6D, FST, MAPK10, CYFIP2, BASP1, TSPAN15, GNG3, COL4A1, OLFM2, TCEAL5, ITGB1BP1, DPYSL5, PDLIM4, IFT81, DAG1, MAPRE3, NOTCH1, DTD1, SPARC, KIF26A, ABCA8, ARFGEF3, AUTS2, IFIT3, MAP4K4, TAC3, HEYL, YPEL1, KIF3C, WASF1, ELAVL4, MYL9, PFDN4, CTSF, DYNLT2B, GDAP1, HES1, MXRA8, ELOVL4, ARHGAP15, PRIMA1, ASRGL1, VIP, ZBTB20, ECM1, RGCC, ANTXR2, CDH19, PDPN, ACVR2B, DOCK10, CDK5, GBP2, P3H2, PRNP, PDK4, TMEM169, PON2, SORCS1, COMT, MAPT, ITGB8, JAKMIP2, FKBP1B, ARPC1B, TTC9B, ITGA1, PCGF1, HOXB5, FNBP1L, CHD7, RIMS3, VAT1L, INSM1, ELAVL3, AKAP19, MATN2, TNS3, PMP22, FXYD7, COL28A1, DLX5, UCHL1, FSCN1, SKP2, TBX2, DNM1L, LSAMP, H2AC25, PLEKHB1, AHR, TIAM1, SCN5A, SNX7, FIGN, SPP1, S100A4, APC2, TMEM59L, CLASP1, RND2, KIRREL3, B4GALNT1, TMEM132A, PYGB, HACD1, IQGAP2, PRSS23, CDH6, SLC39A10, TTC8, AEBP1, GARNL3, CAVIN3, NAP1L5, GPR162, ISYNA1, CHGA, MMP15, ABI2, SLC44A1, NRN1, LGALS1, KIF5C, KIF21A, DLL3, PAQR6, COL21A1, SCD, SPTBN1, FZD3, S100A1, FSTL3, PLAC9, MEIS3, ACOT7, DCLK1, IFITM3, IFI16, HOXB4, MAPK8IP1, MAL, MYOT, NFASC, IFI6, KIAA1549, TIMP4, PSAP, ANK3, ASAP2, FXYD6, AXL, LRRTM1, MLLT11, RTN1, ICA1, NT5DC2, ORAI2, RALYL, COL3A1, SH3BGR, SSPN, SYT1, VAMP5, SORBS2, KIF1A, NEFM, RABEPK, NEFL, TMEM71, TCF12, HOXA5, ALCAM, RETREG1, ZNF804A, DPYSL3, NLRP1, CD9, NFIC, BEND5, BCHE, SAMHD1, HEBP2, RTN3, TNFAIP6, AIF1L, TMEM121, ADD2, PCDH17, STMN2, ARK2C, RBP1, GAP43, SGCE, GDI1, TMEM176A, GFRA3, CHD6, PCSK1N, BUB3, CELF4, AKT3, NRXN2, FSD1, GPX3, TUBB2B, RRM1, TCF4, EHBP1, RCBTB2, APLP1, TMEM176B, RHOC, COL16A1, IFI35, TXNIP, CALCB, NCALD, ANXA1, ASPA, NUDT10, CLU, CRYAB, SCG3, LGI4, DLX1, PMEPA1, BEX4, RXRG, STMN4, RAB31, HSPA12A, HSD11B1L, PPP1R12B, EMC2, ANKRD50, ATP6V0E2, PLSCR4, GPC2, TTL, COL9A3, TLX2, RELN, ASPH, COL6A2, CAVIN1, PSAT1, TRIL, WNT6, EFNB2, KCNIP1, IFIT2, SYT5, ANXA2, NRXN1, MAP2, STXBP1, ANXA5, CRMP1, LAMA4, SCG5, MT1E, SLC44A2, RHOB, HRAS, MPPED2, RAC3, CENPV, SEC11C, MAD2L2, PARP6, NPDC1, NIBAN1, MOAP1, ITIH5, ENO2, SPATA6, GPR155, CUEDC2, HAGH, JPT1, TPPP3, LGALS3BP, SIPA1L2, NBEA, ERBB4, ATAT1, GNAO1, DLX2, CELF3, PGF, GNG11, GNG4, VCL, PDGFA, BHLHE40, COL25A1, FGF2, NDRG2, ABL2, SPEG, ABAT, OLFM1, BCAN, S100B, ITGAV, ABHD14A, CSRP1, CEP170, SCRG1, NDRG4, BAALC, NUPR1, IFITM2, SMIM5, PALM, CXXC4, HSPA2, LPAR1, CAP2, PAFAH1B3, PCBP4, MYEF2, TSPAN11, DPYD, CKB, SOX4, TNFRSF19, BEX2, FXYD1, PSIP1, EPDR1, PPFIBP1, TSHZ1, LRRC49, PACC1, MIA, METRN, DUSP4, TUBB4A, GSN, TMEM47, GPNMB, COL1A2, PLP1, SNAP25, PFKM, RALGPS2, RAB3A, ITGB1, SAMD11, MT2A, HOXB2, SCARA3

Column: NIHMS2017679-supplement-18.xlsx-Table_S5_cellchat-Unnamed_2
Genes (37): CCL3L1, TNFSF14, IL16, NAMPT, PDGFA, EDN1, CXCL8, CXCL2, MIF, KITLG, CCL2, CCL3, ANGPT2, SPP1, BAG6, PROS1, GZMA, GAS6, MDK, CCL11, CCL25, PTN, ANGPTL1, LGALS9, GUCA2A, CXCL1, CXCL12, SCT, VEGFA, SEMA3B, PRSS3, CCL5, CCL14, GUCA2B, GDF15, PDGFB, SEMA3C

Column: NIHMS2017679-supplement-18.xlsx-Table_S5_cellchat-Unnamed_3
Genes (26): GUCY2C, PLXND1, AXL, CD4, EDNRB, CCR1, CCR9, SDC1, KIT, TNFRSF14, TGFBR2, CD44, F2RL3, LRP1, CXCR4, LTBR, KDR, SCTR, ACKR1, INSR, PDGFRA, NUCLEOLIN, SDC2, F2R, PTPRC, NCR3

Column: NIHMS2017679-supplement-18.xlsx-Table_S5_cellchat-Unnamed_8
Genes (13): PTN, PROS1, VEGFA, GUCA1A, NAMPT, IL16, SPP1, TNFSF14, MIF, CRYGC, SCT, KIT, RNASE2

Column: NIHMS2017679-supplement-19.xlsx-Table_S6_fetal_mye_degs_Figure3-Table_S7_Top_200_DEGs_among_cell_types_of_fetal_myeloid_cells
Genes (200): YWHAH, TOP2A, PHF19, MKI67, DTYMK, CDC25B, CDCA5, RAD51AP1, FAM111A, DLGAP5, NSD2, CDKN2C, NDC80, LSM5, NCAPD2, UHRF1, JPT1, HMGB3, CEP55, FOXM1, MCM7, CKS1B, SMC1A, SNRPG, HNRNPAB, SIVA1, KIF22, TFDP1, PTTG1, SMC4, CCDC167, NUF2, RAN, KIF15, KIFC1, STMN1, CENPH, TACC3, BANF1, KIF20B, SGO1, TMEM106C, SPC25, RRM1, KIF23, PRC1, CDT1, SMC3, HINT2, RRM2, SNRPB, CENPF, BUB1, HMGB1, DUT, CKS2, H2AZ2, AURKB, IDH2, CDCA3, BCL2L12, CCDC34, CDK1, DEK, ANP32E, TUBB4B, NUSAP1, DHFR, TMPO, COX8A, HMGA1, CENPM, ANAPC11, DNAJC9, CENPX, KPNA2, PAFAH1B3, BUB3, CBX5, HJURP, CIP2A, LMNB1, NCAPH, CKLF, ATAD2, MAD2L1, CLSPN, CCNB2, DCK, PSMC3, SAC3D1, HADH, KIF2C, AURKA, CKAP5, NASP, UBE2C, MCM3, CENPW, CDKN3, CDCA2, RAD21, ANP32B, HMMR, MZT2B, H2AX, CENPE, SNRNP25, ZWINT, BIRC5, CDC20, SGO2, CALM3, PLK1, PKMYT1, PXMP2, ILF2, SPAG5, PCLAF, KNL1, MZT1, MZT2A, NUCKS1, YWHAQ, GGH, SHCBP1, HMGB2, DYNC2I2, TUBA1B, H2AZ1, DNMT1, ANLN, TYMS, GMNN, RANBP1, SSRP1, CENPU, USP1, PARP1, NCAPG, TCF19, H4C3, CKAP2, SNRPD1, HPRT1, CDCA8, MXD3, HELLS, BRCA1, CENPN, SMC2, ASPM, CKAP2L, RBBP7, LIG1, UQCC2, LMNB2, UBE2S, HMGN2, TROAP, MND1, CENPK, PA2G4, DDX39A, SKA2, RPA3, PRIM1, HIRIP3, TPX2, ERH, UBE2T, NRM, CCNB1, FEN1, H1-5, LSM4, CENPA, GTSE1, SAE1, MELK, TK1, TUBB, ORC6, ASF1B, VRK1, ARL6IP1, NUDT1, TMEM97, TUBA1C, CARHSP1, ARHGAP11A, KIF11, PCNA, LSM3, MCM4, RHEB, RACGAP1, GINS2, EZH2, CCNA2

Column: NIHMS2017679-supplement-19.xlsx-Table_S6_fetal_mye_degs_Figure3-Unnamed_4
Genes (198): LGMN, ATP5ME, CTSD, AGR2, MCL1, PLXND1, AIF1, ETV5, EGFL7, SLCO2B1, CYFIP1, SFMBT2, GATM, CYBB, MAN1A1, TTYH3, CD163, INKA1, COLEC12, FKBP1A, CD14, STMN1, SPRED1, RAPH1, NRROS, PPIA, FCGR1A, TMSB4X, FSCN1, TMSB10, CALM2, GPX4, CTSB, LYVE1, MRC1, SLC9A9, SIGLEC1, EEF1A1, CD28, NRP1, ALOX5AP, A2M, CCND1, GPR34, USP36, ITSN1, SLC40A1, EEF1D, JUND, CYTH4, SPP1, RUNX1, LPAR6, AP1B1, ITM2B, ARHGAP4, ATP1B1, SERF2, CD93, TLR4, CREG1, FTH1, CD36, KLF6, LTC4S, LRP1, ZFP36L1, HBEGF, LILRB5, DAB2, AP2A2, CCL2, FCGR2A, MKNK1, NPL, VSIG4, RHOB, MAF, HRH1, NPC2, FTL, RHOU, UBA52, CCL4, IFITM3, GADD45B, SCN9A, FOS, FRMD4B, HNRNPA2B1, FCGRT, BCAT1, HSPA1B, IER3, MS4A7, ACTB, MYL6, PSAP, FAU, STAB1, RCN3, NRP2, RBPJ, PYGL, FOSB, CSF1R, GAMT, PFDN5, UQCRB, C1QB, TPM1, IGFBP4, LY96, GPBAR1, F13A1, TUBA1B, RAB3IL1, WWP1, AFF3, CAPZB, LIPA, PLTP, IFI16, ADAP2, MCOLN1, RGL1, RGS2, MS4A6A, FOLR2, CCL3, HSPB1, BMP2K, TIMP2, ITGAM, JUN, ZFHX3, PLD3, SLC7A8, CLTA, RAP2B, KCTD12, CRYBB1, HPGDS, CD63, TXNIP, TIMD4, SNX6, TLE4, SESN1, PLA2G15, KLF2, BLVRB, PCDH12, HSP90B1, CTSC, DDX17, DUSP1, FCER1G, TYROBP, MS4A4A, MYO7A, RNASE1, ACTG1, NINJ1, ABCG2, EPS8, C1QC, GYPC, QKI, GNAS, HSPA1A, DDAH2, TPT1, TSPO, SERPINB6, NR4A2, MTSS1, CD68, CTSL, BIN1, CLTC, MARCKS, CD4, MEF2C, HCST, CD200R1, TOMM7, CD81, SELENOP, ATP5F1E, C1QA, HNMT, CD99, GLUL, C2, GAS6, APLP2, ZEB2
